Paper: PMC4965817
Gene lists read by software from the paper's tables and supplementary files (Rummagene). Names were converted to human gene symbols, whatever the organism studied; row order is not kept.

Column: srep30539.nxml--Gene
Caption: the increased risk of GDM (pooled OR 1.12, 95% CI 0.89–1.40, P = 0.353, **Table 1**)  Associations between genetic variants and GDM riskI2IGF2BP2MTNR1BTCF7L2IRS1PPARGTNF-α
Genes (5): MTNR1B, PPARG, TCF7L2, IRS1, IGF2BP2
